Paper: PMC11381482
Gene lists read by software from the paper's tables and supplementary files (Rummagene). Names were converted to human gene symbols, whatever the organism studied; row order is not kept.

Column: 424_2024_2998_MOESM1_ESM.pdf-0-Claudin-12
Genes (5): HPRT1 SLC9A3 TRPV5 TRPV6 VDR
